Paper: PMC13794915
Gene lists read by software from the paper's tables and supplementary files (Rummagene). Names were converted to human gene symbols, whatever the organism studied; row order is not kept.

Column: 10020_2026_1622_MOESM1_ESM.docx-0-Gene
Genes (10): CCNB1 CCNB2 GAPDH GPR132 GPR4 GPR65 GPR68 KIF20A PLK1 TTK
